Paper: PMC11045878 (part 2 of 2)
Source: Rummagene, which extracts columns of genes from supplementary tables. Genes are given as human symbols even where the study used another organism, and not in the table's order.

Column: mmc3.xlsx-genes-Oligodendrocyte_precursor_cell
Genes (829): MGLL, PKD2L1, VIM, SLC32A1, SAMSN1, PCBD1, TUBB, SNU13, RGS6, SYT6, MRFAP1, CXCL1, TFAP2D, PINK1, RTL8C, FAM111B, LGALS1, ADGRL4, HAPLN1, TMSB4X, PCDH8, RPS27A, CCDC39, LRTM1, SV2B, RGS4, ARHGEF26, HPCAL1, SLC22A3, JAKMIP1, LZTS1, THSD7B, RGS12, PSMB5, KCNK13, SCAND1, AKR1B1, TRIM36, JPT1, CPLX3, NRSN1, RPL7, FLT1, ADAMTS3, SLC2A5, TLE4, PCDH11Y, RAB37, RGS1, HDAC9, PKHD1L1, POU6F2, STXBP6, CKMT1A, NXPH4, SLC25A3, EZR, SNCA, DPP10, AP2S1, DNER, ATP6V1E1, SCGN, UBE2QL1, RXRG, FAM135B, GLI3, CD86, NNAT, TBX15, PTGER3, NDUFAB1, CDH12, TTC9B, ANKRD55, CPED1, FGFBP2, PCSK1N, RPS4Y1, CRISPLD1, FGF13, SPHKAP, RPP25, TUBB1, DGKH, EPDR1, MAML3, EPHX4, RAC1, RGS18, PDLIM1, GABRQ, NEUROD2, UHMK1, PRAG1, SLC39A10, HSPA6, THSD7A, ICOS, IL1B, NDST3, FLI1, SYT4, GABARAPL1, TMEM160, C8orf34, PDHB, ABI3BP, RPL29, PLEKHA5, CRH, RASEF, CCNI, HPCA, RASL11B, TUBA1B, MKI67, DNAH14, FGD2, SNCAIP, AKR1B10, PDE10A, MMD, PRF1, CNTN4, GATA2, NEUROD6, AEBP1, RPRML, DYNLT3, FNBP1L, AP1S1, MPZL2, PNMA8A, S100A6, LRRC39, GLP2R, LRATD1, NKG7, GNG11, NR2F2, KCNIP4, CLTA, TPT1, GZMH, VWC2L, PDYN, THY1, PMEPA1, PRDX5, NDUFA1, NDUFS5, TNNT2, CD7, CLEC1B, TDO2, NEFM, CCK, FCER1G, TXN, ATP5PB, NPFFR2, SLC6A1, PROK1, HAMP, RPL14, TRPC6, BTF3, PTPRR, SORBS2, STPG3, ARHGEF28, MAP1A, PTCRA, SCML4, NAGPA, KRT13, SLIT3, CD69, BAIAP3, LRRC32, TREM2, PDGFC, LY6E, CSF3R, CTAG2, TAC3, NKX2-1, LRRC2, BNC2, DIRAS2, VWC2, XKR4, SFRP1, HTR7, PHLDA2, NPTX1, ASIC2, CALB2, AOAH, S100A8, PIK3C2G, CHGB, GUCY1A1, CDH9, IRF8, ENTPD3, CCL4L2, FOXC2, TMTC1, TINAGL1, HSPA8, APOC1, CPNE4, SYT10, TCERG1L, CRLF3, GUK1, OPN3, PTHLH, FTH1, TMEM178B, PCSK1, EYA4, SEMA3C, LST1, PRELID2, MATN1, SDR42E1, SLC25A5, ART3, PFKM, GOT1, COL25A1, ACTN2, ABRACL, NFE2, SEMA3G, P2RY12, FXYD7, ADTRP, KLHDC3, RGS16, EYS, ITGA11, FCGR1A, CSF1R, SHISA3, GLIPR1, KLHL29, NDUFB10, NRGN, RANBP17, BAIAP2L1, PPDPF, ELOB, TH, COBLL1, ATP6AP1, SLC6A20, GP1BA, CSF2RA, NDUFB2, CEMIP, CD53, LAMP5, TOM1L1, NXPH2, NETO2, CA11, RPL7A, TFEC, ATP6V1G1, ADCY8, RPS13, TMT1B, SNTB2, OLR1, KCNK2, CTXN3, KIAA0040, TCEAL5, F2R, MSR1, SAMD3, PLCE1, PKP2, TDRD9, PTGIR, HSPA2, ABCA8, NPAS1, TUBB2B, TSHZ2, TMEM150C, ANXA1, ANXA6, CHRNA7, UQCRFS1, WNT16, ERC2, DDT, MYCT1, CHRM5, SLC35F4, ATP5MC1, TOX3, TRABD2A, MAF, TMEM163, FREM1, FEZF2, ACTB, ARL4C, RGS20, NPAS4, STC1, ACTN1, CEMIP2, SYK, CISD1, TRIM55, PCK1, EIF1B, RPS15, KRT17, CDH10, SST, SYT2, RXFP2, CNRIP1, IKZF1, IL1RAPL2, PIP5K1B, TTR, PTMS, PHF21B, NECAB1, ZFPM2, ANKRD30B, ATP6V1H, PDGFD, ATRNL1, KCTD1, PCMT1, MMRN1, ARL6IP5, LAMA3, RELN, UQCRHL, SP100, FSTL4, ATP2B1, PROX1, JAM2, NWD2, NELL2, MARCKS, DNAJA1, TWIST1, ACOT7, DDR2, LAMTOR5, MS4A1, ATP6AP2, POLR2L, A2M, HLA-DQA1, NEXN, BASP1, IGF1, HLA-A, CHCHD10, HBA1, KCNIP2, CD163, USP9Y, DAB1, RALYL, UBASH3B, NYAP2, DES, QRFPR, RPS7, CDH6, ONECUT2, EIF1, TRMT112, TNFRSF1B, NACA, SPTLC3, CA3, SERPINF1, RPL35A, PAX3, HSPA1A, ATP6V0D2, LPCAT2, RPSA, SKP1, RBM47, RTN4RL1, C1QL2, SLC25A6, HSPA1B, PNOC, TMA7, FBN2, PTPRB, ENPEP, CHN2, PLCXD3, EOMES, DCC, OCA2, TTC6, NDUFA5, PGRMC1, GNLY, RPS25, MSX2, BCL11A, FRMPD2, B4GAT1, NRIP3, YWHAB, EPHA5, RCSD1, SLC26A4, SELENOW, PDE1A, GPR63, TRPC3, CCL4, NIPAL2, CES4A, CXCL10, PRND, GPRIN3, NMU, CTNNA2, BEX5, PTPN14, TGFBI, AURKAIP1, SLC17A8, H2AZ1, KIT, CXCL14, THBS1, LAPTM5, CA4, GRIK1, NPM1, CYP26B1, PIEZO2, CAMKK2, CLU, OPRM1, PRSS3, OPN4, PPP1R1C, PRR16, LSM4, ROR1, DCN, ATP1B2, YJEFN3, CHMP3, MDH2, CBLN4, SOSTDC1, RPL15, ADAM28, RPL19, ANO2, SMIM24, SNN, ERH, SERPINB9, KCNV1, MOG, COL3A1, CLCF1, AQP1, OR52A1, RPRM, ST8SIA6, C7, FKBP8, TAGLN, BRK1, ARL15, POMP, MDFIC, BAIAP2L2, SLC11A1, MTCH1, SPCS1, LDHA, NUDT4, CLDN10, HAPLN4, FOXP2, CST7, FMO2, ATP5MC3, LYL1, ARHGAP15, AK5, KCNS3, EIF4A2, SLC17A6, PCP2, RNF144B, C2orf80, SLC5A8, FCN1, PEAR1, SP8, TYR, SERPINA1, CCND1, SAMD4A, ATP5F1A, TCEAL4, DLX5, ATP1B1, SIDT1, TESPA1, CLMP, SYNPO2, MGST3, C1QA, GABRA5, DDX24, BEX3, SPRYD3, PRSS33, AHSP, BEX1, KCTD12, FRMD3, NGEF, PLEK, NPSR1, LILRA4, CAMLG, SLC30A3, FAT3, BEX2, NREP, MDH1, PPP1R3C, GRIP2, SCG2, PWWP3B, DAPP1, GRIN2D, ALX1, SYN3, SCN7A, TTC34, APOO, TRIM22, DPEP3, LGR5, LYPD6B, CYBA, ZNF366, RAMP2, CD36, NRN1, LAIR2, BCAN, LEF1, COL12A1, ELOC, CDHR3, HLA-DRA, KLRF1, CFH, FKBP1B, CCT7, RPS4X, RHEB, FOXF1, ADAMTS12, HOXC4, BEX4, SHOX2, SCIN, IQGAP2, EGR1, VDAC3, TMEM196, PTPRK, COX7C, R3HDM1, FBXO2, VDAC2, NDUFA12, SLC4A4, MID1IP1, ACVR1C, CD40LG, SUB1, DUSP1, HRH1, TAGLN3, RNF152, TMSB10, HTR4, NDRG4, CLDN5, ATP5IF1, TCEAL8, PARK7, BICC1, S100A4, KMO, CCL8, TUBB4A, SCGB1D2, HHAT, TENT5A, HTR3A, DSTN, CALN1, RPL8, BBLN, PPARG, FAM153A, TAL1, FCGR3A, CACNG3, KIF26B, RGS8, SCN3B, CRABP1, FYB1, HSP90AB1, MYL12B, BCL2A1, BLNK, CD14, ATP6V0B, CMAS, SLC27A6, GPX4, TMEM14A, INA, CCBE1, TMEM255A, TUBA4A, CCDC3, RPL32, ZSCAN31, NHS, UBE2V2, ARF5, ROBO1, BNIP3, C1QTNF4, GBP2, TUBB2A, MLLT11, CDH19, KCNT2, OPTN, TCEAL7, NXPH1, C1QL1, ACTG1, DGKD, KLK1, LYPD6, ATP5MK, CDYL2, COPE, CAVIN2, ZNF208, PSMD7, CD24, UTY, COXFA4L2, ISCU, ADARB2, CDH22, SATB2, OSBPL10, PRKAG2, ZNF536, CRACDL, DYNLRB1, GAL, ANKRD33B, FMN1, CABP7, KCNN2, BARX1, C19orf53, LMO4, VEGFA, F13A1, PPIA, AP1S2, LAGE3, EDNRA, MAN1A1, FIBP, CRYAB, C22orf42, VAMP1, SNX3, PAWR, MAML2, LDHB, PIK3R5, STX1A, YWHAH, RHBDF2, CXCL3, GP9, TSPAN7, ATP5MJ, NPR3, GFRA2, SCN9A, CHRNA2, SSU72, SSTR2, ISLR, EML6, RGS10, LUM, STXBP1, TF, ADCYAP1, RPL31, ATP10A, SNRPD2, SPAG17, TYROBP, MPP7, NT5DC3, UBB, ATP6V1D, SOX6, ARHGAP28, NXPH3, ATP5F1E, COX7A2L, GRM7, ACRBP, NDUFB11, CDH13, LPL, TAFA4, UBC, HLA-DRB5, IFNG, COX4I1, CCL3, CCN1, STAT4, BIN2, FILIP1, NPY, SV2C, SH2D1B, LRRC53, HINT1, HOXD10, HCST, DOK6, FHL5, WIF1, SH3TC1, CUTA, FABP3, RASSF6, ETS2, CYP1B1, MLIP, ADAMTS19, UNC13C, RAN, SLCO2B1, CLTB, ICAM2, GAP43, ATP6V1B2, ARPC5L, NOS1AP, RUNX2, MRAP2, LY86, TENM2, ITGA2, PPP4R4, RGS5, CCN2, GPR149, CHST8, ARHGAP25, CNR1, SLPI, ZNF385B, HTR2A, KLC1, PENK, ATP5MG, COA3, RPL34, NLRP1, HES1, PTPRM, NEFH, CXCR1, FSTL5, IRAK3, SNRNP25, PCDH11X, FZD10, SVIL, GLRA3, FHIP1A, SEMA3E

Column: mmc3.xlsx-genes-Unnamed_19
Genes (16): KCNJ10, BCAS1, CD9, ACSS1, IFITM3, FOXC1, DOCK5, RGCC, PDK4, FGFR3, CSRP1, GJA4, PLLP, DAAM2, ID3, NCKAP5
